Paper: PMC8179373
Source: Rummagene, which extracts columns of genes from supplementary tables. Genes are given as human symbols even where the study used another organism, and not in the table's order.

Column: v1.xml-Table_3-Immunophenotype
Genes (10): CD247 CD3D CD3E CORO1A IL2RB IL2RG LAT NFKB1 PTPRC ZAP70

Column: v1.xml-Table_3-Unnamed_2
Genes (5): IL7R LIG4 NHEJ1 PRKDC RAG2
